Paper: PMC7249936
Source: Rummagene, which extracts columns of genes from supplementary tables. Genes are given as human symbols even where the study used another organism, and not in the table's order.

Column: Data_Sheet_1.xlsx-T1-Genes_With_CH_Variant
Caption: technology used, the use of parental sequence data, and how variant pathogenicity was evaluated (**Supplementary Data 1: T1**)  Click here for additional data file
Genes (22): BRCA2, RBMX, ANKRD36, DNAH2, NUDT15, ATM, PMS2, IRF5, SACK1H, RECQL4, FLG, TP53, SDHB, DDX41, CEP55, PDE4DIP, MSH6, GRIK1, MYO18B, MUC4, ENOSF1, RYR1

Column: fgene-11-00493.nxml--Gene
Caption: 1. Of these genes, 7 are known to be associated with hereditary cancer predisposition (**Table 2**)  Details of genes with identified CH variantsANKRD36ATMBRCA2CEP55DDX41DNAH2ENOSF1FAM83HFLGGRIK1H1-2IRF5KMT2CMSH6MUC4MYO18BNUDT15PDE4DIPPMS2RBMXRECQL4RYR1SDHBSLX4TP53
Genes (25): NUDT15, ATM, SLX4, FLG, MUC4, MSH6, ANKRD36, PMS2, BRCA2, KMT2C, ENOSF1, DDX41, SACK1H, TP53, CEP55, GRIK1, MYO18B, RBMX, IRF5, PDE4DIP, DNAH2, SDHB, H1-2, RECQL4, RYR1
